Source: Rummagene, which extracts columns of genes from supplementary tables. Genes are given as human symbols even where the study used another organism, and not in the table's order.

Genes (958): ABCA1 ABCA12 ABCB1 ABCC4 ABCC8 ABCC9 ABCG2 ABCG5 ABHD3 ABRA ACKR4 ACOD1 ACOT2 ACSL3 ACTN2 ACTN3 ADAM23 ADAMTS18 ADAMTS6 ADAMTS7 ADAP1 ADAT1 ADCY1 ADCY9 ADGRA3 ADGRB1 ADGRB2 ADGRF5 ADGRL2 ADH5 ADNP2 ADORA1 ADPRH AGBL4 AGL AHNAK AHSG AIMP1 AK5 ALDH1A2 ALDH3A2 ALG8 ALK ALPI AMPD1 AMPD2 AMPD3 AMT ANK1 ANKFN1 ANKMY1 ANKRD12 ANKRD13B ANKRD24 ANKRD9 ANKS4B ANO1 ANO10 ANO8 ANO9 ANOS1 ANXA2 AP3B2 APCS APLP1 APOBEC2 APOLD1 APPL2 AQP3 ARFGEF3 ARHGAP18 ARHGAP23 ARHGAP39 ARHGEF10 ARHGEF11 ARHGEF19 ARMC3 ARRB1 ARRDC3 ARSD ASAP3 ASB14 ASTN1 ATOH1 ATP1A1 ATP6AP1 ATP8A1 ATP8B1 ATP8B2 B4GALNT3 B4GALNT4 B4GALT3 BAALC BCAR3 BCHE BCO1 BCO2 BEGAIN BEND3 BEST1 BEST4 BGN BHLHE40 BICRAL BMAL1 BMAL2 BMPR1B BRDT BRINP3 BSN C10orf71 C1QTNF2 C1QTNF7 C3 C8A CA4 CA7 CACNA1A CACNA1C CACNA1D CACNA1E CACNA1I CACNA1S CACNA2D1 CACNA2D2 CACNG1 CALML4 CASK CASQ1 CASQ2 CAV2 CC2D1A CCDC136 CCDC180 CCDC30 CCDC9 CCKAR CCL2 CCM2L CCN1 CD9 CDH11 CDH12 CDH13 CDH23 CDH4 CDHR5 CDK5R1 CDKL5 CDR2 CEACAM20 CEBPB CEL CENPV CEP170 CERKL CERS2 CFAP45 CFB CFD CFH CFHR2 CHD3 CHD4 CHGB CHKA CHL1 CHRM2 CHRM4 CHRNA7 CHRND CHST8 CILP CKB CKM CLASP1 CLCN5 CLDN10 CLDN15 CLDN20 CLDN34 CLDN6 CLIC5 CLOCK CNGB1 CNMD CNNM4 CNTNAP2 COL10A1 COL11A1 COL12A1 COL14A1 COL15A1 COL17A1 COL25A1 COL28A1 COL2A1 COL4A1 COL4A2 COL4A6 COL5A1 COL6A2 COL6A3 COX6B1 COXFA4L3 CP CPED1 CPNE2 CPNE5 CPNE8 CPXM2 CRACDL CRHR1 CRMP1 CROT CRP CSMD2 CUX2 CXCL1 CYBB CYP24A1 DAB1 DACH2 DAO DBI DCLK1 DCLK2 DCTN1 DDC DDX43 DENND2A DGKI DHCR24 DHRS12 DHRSX DLEC1 DLG5 DLGAP2 DLGAP3 DLGAP4 DLK1 DMD DMGDH DNAAF4 DNAH11 DNAH17 DNAH5 DNAH8 DNAJB6 DNMT3A DNPEP DOCK3 DOP1A DPP4 DPYS DPYSL2 DRC2 DST DUSP18 DUSP4 DVL3 DYDC1 ECM2 EDIL3 EDN2 EEF1A1 EIF5A ELMO2 ELN ELOVL4 ELOVL7 ENPP7 EPB41 EPHA4 EPX EPYC ERICH2 ERICH3 ETV1 EYA4 F10 FABP6 FABP7 FAM184A FAM184B FAM53A FANCM FBLN2 FBLN7 FBN2 FBXW7 FCGBP FCSK FER1L6 FGL1 FHL2 FHOD3 FKBP6 FKBP8 FLNC FMN1 FMN2 FMNL2 FOCAD FOXL1 FRAS1 FREM2 FRMD5 FRMD6 FRMPD1 FRRS1 FRY FSCN1 FSHR FURIN FUT4 FZD5 GABBR2 GABRA3 GABRA4 GABRB2 GABRD GABRG2 GABRG3 GAD1 GAD2 GALNT12 GALNT4 GAP43 GAREM2 GATAD2A GBGT1 GDPD1 GEM GFPT2 GIMAP7 GIMAP8 GJA3 GJA5 GJD2 GLA GLP2R GLRA2 GLUL GMDS GNAO1 GNAS GNG4 GOLIM4 GPI GPR52 GPRIN3 GREM1 GRIA2 GRIA3 GRIK2 GRIN1 GRIN2B GRIN2D GRM1 GSN GUCA2A GUCY2C GULP1 GYS1 HAPLN1 HCAR2 HCN4 HDAC10 HDAC4 HECTD4 HECW2 HGF HK2 HLTF HMGB1 HNRNPK HOMER1 HPR HRH2 HS3ST3A1 HSF2BP HSPA4 HSPB7 HSPB8 HSPG2 HTR4 HTR7 IDUA IFIH1 IGFBP1 IGFN1 IGSF9B IL1R1 IL20RB IMPG2 INA INHBB INSC INTS6 IRAG2 ISLR2 ITGA6 ITGA8 JPH2 KANK1 KAZN KBTBD12 KBTBD3 KCNA3 KCNF1 KCNG2 KCNH5 KCNJ12 KCNJ9 KCNMA1 KCNMB3 KCNQ4 KCNT1 KDM6B KERA KIAA0825 KIAA1549 KIAA1549L KIF1A KIF26B KIF27 KIF2A KIF3C KIF5C KIFBP KIRREL3 KITLG KLB KLF7 KLHL30 KLHL33 KY KYNU L3MBTL3 LACC1 LAMA2 LAMA3 LAMA5 LAMB1 LAMC3 LCT LDB3 LGALS1 LGI1 LGI3 LHFPL3 LIFR LINGO1 LOXL4 LRCH1 LRP1B LRP2 LRRC66 LRRC75A LRRK2 LRRN2 LRRN3 LRRTM1 LRTM2 LTA4H LYPLAL1 LZTR1 MACO1 MAK MAL MALRD1 MAMDC4 MAN1A2 MANSC1 MAP3K4 MAP6 MAPK4 MAPK8IP3 MAPT MARCKS MARVELD3 MBD5 MCF2 MCTP2 MDGA2 ME1 MEIS2 MEOX2 MGAT5B MIA MICAL3 MKRN2OS MMP9 MRC1 MRC2 MRPS28 MST1 MST1R MTMR1 MTSS1 MUC19 MUC2 MUC5AC MUSK MYBPC1 MYBPC2 MYBPH MYH1 MYH4 MYH6 MYH7 MYL1 MYL11 MYLK MYLK4 MYO15A MYO16 MYO18A MYO18B MYO1D MYO1E MYO3A MYO5A MYO5C MYO9A MYOCD MYOM2 MYOT MYOZ1 MYOZ2 MYPN MYRFL NACC1 NALCN NANS NAT2 NAV1 NBEA NCOA7 NEB NECAP1 NEO1 NEXMIF NEXN NFASC NFATC3 NFIA NGFR NHS NKAIN2 NKPD1 NKTR NLGN1 NLGN3 NLRC3 NMUR1 NOSTRIN NOXO1 NPAS3 NPY1R NPY2R NQO1 NRAP NRP2 NSF NTN1 NTN4 NTNG1 NTRK2 NUDT16 OBSCN OCLN ODF2 OGDH OGN OIT3 ONECUT2 OPRM1 OR10J4 OR52B2 OSBPL7 OSGIN2 OTOG OTOGL P4HA1 PACS2 PACSIN3 PADI2 PALLD PAOX PAPSS2 PARG PARP12 PARP6 PASK PCDH11X PCDH12 PCDH7 PCDHA2 PCDHAC2 PCDHGA10 PCDHGA11 PCDHGC5 PCOLCE PCP4 PCSK5 PDCD4 PDE1C PDE3A PDE4D PDLIM3 PDP1 PDZK1 PDZRN4 PELI1 PEPD PERM1 PFKM PGAM2 PGBD5 PGPEP1 PHYH PIPOX PITPNM2 PITPNM3 PKD1 PKP4 PLA2G10 PLAAT4 PLAC8 PLB1 PLCB2 PLCD1 PLCH2 PLEKHG3 PLEKHG4B PLLP PLS1 PLSCR2 PLVAP PLXNA1 PLXNA2 PLXNB1 PM20D1 PNP POSTN PPA2 PPARA PPARGC1A PPFIA2 PPFIA3 PPIP5K1 PPM1B PPP1R14B PPP1R3A PPP1R3C PPP2R2C PPP3CA PRDM1 PRDM8 PREX2 PRICKLE2 PRKAR2B PRKD1 PRKG1 PRKG2 PROB1 PRR18 PRSS12 PRSS23 PRSS56 PTGER3 PTPRD PTPRG PTPRM PTPRN PTPRS PTPRZ1 PUDP PYGM PYURF RAB9B RAMP1 RAP1GAP RAP1GAP2 RAPSN RASD2 RASGRF1 RDH13 REG1A RELN REM2 RFESD RFX1 RGL1 RGS12 RGS3 RGS7 RGS9 RHOBTB3 RIBC1 RIMBP2 RNF157 RNF170 RNF182 RNF31 RNF32 RNPEPL1 RORB RP1L1 RPGR RPH3A RPL3 RREB1 RTN1 RXFP3 RYR2 RYR3 SACK1B SACS SAFB2 SAMD5 SCARB1 SCD5 SCG2 SCG5 SCLY SCML4 SCN2A SDK2 SEL1L3 SEMA4G SEMA5A SEMA6A SEMA6D SENP7 SERPINB1 SERPINH1 SEZ6 SFRP2 SFSWAP SFXN1 SGCB SGCG SGIP1 SGPP1 SGPP2 SH3GL2 SH3TC1 SHANK2 SHH SHLD2 SI SKI SLC12A2 SLC14A2 SLC16A7 SLC16A9 SLC1A3 SLC1A7 SLC22A13 SLC22A6 SLC24A2 SLC25A1 SLC25A22 SLC25A4 SLC27A2 SLC2A11 SLC2A13 SLC2A6 SLC2A9 SLC35D1 SLC35D3 SLC37A4 SLC38A3 SLC38A4 SLC39A6 SLC3A2 SLC4A10 SLC4A3 SLC68A1 SLC6A1 SLC6A13 SLC6A6 SLC6A8 SLC7A2 SLC7A5 SLC7A9 SLC8A1 SLC9B2 SLCO1C1 SLITRK1 SLITRK3 SLK SMAD6 SMPX SMYD2 SNPH SNTG1 SOAT1 SOCS7 SORCS1 SORCS3 SOX5 SPA17 SPAG17 SPAG6 SPARC SPATA20 SPEG SPOCK2 SPON1 SPTBN1 SPTBN4 SRCIN1 SRPK3 SRSF11 SSPN SSTR5 ST6GALNAC1 ST6GALNAC2 ST6GALNAC5 ST8SIA2 ST8SIA3 STAP2 STEAP4 STOM STOX2 STRA6 STRADB STXBP4 SUN1 SV2A SVIL SVOP SYN1 SYNE1 SYNE2 SYP SYT1 SYT4 SYT7 TACC2 TAF4 TAGLN TANC1 TAOK3 TBC1D8 TBC1D9 TBCK TCEA3 TCEANC TCF7L2 TCTN3 TEAD1 TEKT3 TENM1 TENM2 TFRC TG TGM1 THAP4 THSD7A THSD7B TIAM1 TIAM2 TIFA TIGD1 TJAP1 TKT TLN2 TLR7 TM4SF5 TM6SF1 TMEM182 TMEM63B TMEM86B TMEM94 TMOD1 TMOD4 TMPRSS13 TMPRSS5 TMPRSS9 TMTC1 TNC TNFRSF1A TNIK TNIP1 TNK2 TNNC2 TNNI1 TNNI2 TNNT2 TNNT3 TNRC6C TNS2 TPM2 TRAK1 TRIM35 TRIM67 TRIM9 TRPM2 TRPM3 TSPAN12 TSPAN7 TTBK1 TTC7A TTLL1 TTLL5 TTLL7 TTN TXLNB TXNDC5 TYMP UGP2 UGT2A1 UNC13C UNC79 UNC80 USH2A USP1 USP28 USP31 USP50 VAV3 VCAN VCL VIL1 VWA5B2 VWDE WDR49 WFIKKN2 WNK2 WNT16 WNT2B WNT9A XIRP2 XPNPEP1 XYLT1 YJEFN3 ZAN ZBED1 ZC3H6 ZC3H7B ZCCHC14 ZDHHC8 ZEB2 ZFHX3 ZFHX4 ZFP36L1 ZMYND8 ZNF281 ZNF326 ZNF512B ZNF524 ZP3 ZRANB3
Column: mmc4.xlsx-Sheet1-Unnamed_7
Caption: different metabolites (SDMs) were identified in pouch formation analysis (Figure 1D; Tables S5 and **S6**)  Table S6. Differentially Expressed Genes (DEGs) Identified for the Pregnant Process of the Brood Pouch

Genes (54): ABCG2 ABCG4 ACAN ADGRL1 AHNAK ALPI APMAP APOBEC2 B4GALNT4 BCAR3 BCO2 BEST4 BRIP1 C1QTNF9B CEL CHIA COX6B1 CYP24A1 CYP7A1 DNAI2 DNASE1 DUSP4 EDN2 FSHR HNMT HPR IGFBP1 LAMA3 LGALS4 MUC5AC NEURL3 OGDH P4HA2 PLAAT4 REG1A SELL SKI SLC26A11 SLC7A9 SPA17 SPAG6 SPATA20 STEAP4 TBXAS1 TCF7 TIGD1 TIMP2 TLR7 TM4SF1 TMEM176B TNNI1 TSPAN12 TTC21B TXNDC5
Column: mmc3.xlsx-Sheet1-Unnamed_7
Caption: and 73 significantly different metabolites (SDMs) were identified in pouch formation analysis (Figure 1D; **Tables S5**)  Table S5. Differentially Expressed Genes (DEGs) Identified for the Brood Pouch Formation Process

Paper: PMC8454549
